Paper: PMC2791881
Gene lists read by software from the paper's tables and supplementary files (Rummagene). Names were converted to human gene symbols, whatever the organism studied; row order is not kept.

Column: main.nxml--Gene_symbol
Caption: altered in response to Butaprost and PGF co-treatment compared to treatment with Butaprost alone (**Table 2**)  Genes differentially expressed by Butaprost treatment only and modulated in combination with PGF treatmentButaprostPGF enhanced modulation of gene expressionSAT1RAPGEF5FRAS1KCNK5ATP1B3AQP3CDC42EP2LIMS3FAM100AZNF323NR3C2SPAG8C10orf91DEFB1KIAA1305ALDH3B2RNF144BSYNMMS4A2RLN1OR6W1PTRIM6SAMD13PGF repressed modulation of gene expressionCYP26A1RPRMIL1R2BTBD3ZNF703ADAC1orf168DDIT4LIPCVWA5AKCNJ5
Genes (32): DDIT4, ZSCAN31, RNF144B, FRAS1, NYNRIN, FYB2, DEFB1, NR3C2, MS4A2, LIMS3, KCNJ5, CYP26A1, SAMD13, UBALD1, BTBD3, SAT1, CDC42EP2, RLN1, SYNM, TRIM6, ZNF703, VWA5A, LIPC, AQP3, IL1R2, RAPGEF5, ADA, KCNK5, RPRM, ATP1B3, SPAG8, ALDH3B2
